Paper: PMC4139962
Gene lists read by software from the paper's tables and supplementary files (Rummagene). Names were converted to human gene symbols, whatever the organism studied; row order is not kept.

Column: v1.xml-Table_1-GeneAffected
Genes (7): CLN8, PPT1, TPP1, CLN6, CLN5, CTSD, CLN3
